Paper: PMC13510889
Source: Rummagene, which extracts columns of genes from supplementary tables. Genes are given as human symbols even where the study used another organism, and not in the table's order.

Column: v1.xml-Table_1-Unnamed_0
Genes (7): EZH2, EPOP, EZH1, SUZ12, EED, AEBP2, JARID2
